Paper: PMC7618264
Gene lists read by software from the paper's tables and supplementary files (Rummagene). Names were converted to human gene symbols, whatever the organism studied; row order is not kept.

Column: v1.xml-Table_1-Candidategene
Genes (8): COL7A1, DNAI1, MAP7, MEGF11, MTMR11, MYH7B, RAB36, TRIM17
